Paper: PMC11326986
Source: Rummagene, which extracts columns of genes from supplementary tables. Genes are given as human symbols even where the study used another organism, and not in the table's order.

Column: v1.xml-Table_1-Gene_a
Genes (23): TUBB, SSR2, IVD, CRTC2, WASHC2C, SARAF, THADA, CFLAR, ZFAND4, ITCH, STAT6, MYC, ANO8, FBXO38, PML, ST3GAL5, ADGRG1, FZR1, ERP29, PPP2R2A, STMN3, KDSR, SDHA
